Gene lists read by software from the paper's tables and supplementary files (Rummagene). Names were converted to human gene symbols, whatever the organism studied; row order is not kept.

Genes (327): CNNM2, ZKSCAN1, IGF2BP2, ERC1, SLC25A25, ABHD17C, NECTIN4, MERTK, ANO10, SH3D19, NEDD4L, AKAP8L, SLC2A12, UBAP2, SKI, SUCO, DLGAP2, NDRG1, ARHGAP45, ITGA5, ARG2, MBNL2, TET2, ELMO1, ZNF697, COTL1, RBMS1, SLC1A2, PKIG, SLK, AMPD3, KMO, HPCAL1, UTRN, AGO2, QSOX1, PEAK1, FAR2, DTNB, HOPX, PTPRQ, UBA5, SH3BP4, SLC15A1, GPRC5C, PINX1, LAMA3, ENG, C1orf21, MTMR4, CCSAP, PPFIBP1, PISD, PORCN, SLC22A11, TIMP3, KIF26B, FAM43A, SLC23A2, SREBF2, ISM1, TTC7B, PPP1R14C, KIF2A, SFXN3, EXPH5, OAF, BACH1, MCCC1, CPM, TBL1XR1, GRK3, ERRFI1, ATP6V1C2, SLC6A6, DENND4A, ADGRL3, KIAA0319, CCNDBP1, XDH, ABL1, FBXO32, PAPPA, PLPP3, PRKCE, CEBPB, AHCYL2, KCNN4, IRS1, INO80, CMIP, NPC1, CUX1, BRAF, DAB2, PARD3, SLC13A4, JARID2, ORMDL1, TMEM144, BCL2L13, ICA1, CLIC5, SPINT1, MAP7, ANXA1, MFSD2A, ADAMTSL1, ITPK1, DDX3X, PRKCH, CNKSR3, STAT5A, SLC7A5, TMEM150C, CEBPG, SAMD8, TIMP2, NOCT, ALPL, P3H2, ESRRA, ALDH1A2, YAP1, DNAJC1, B3GALNT2, TAF4, TSC22D2, SH3PXD2A, TMEM62, BASP1, SIAH2, NUP58, ZNF217, PLXDC2, KAT6B, SORBS2, PPP1R12B, FLT1, BRD2, MXD1, IQGAP2, TRIM55, ENDOD1, NFE2L3, FRMD6, EGLN3, DERA, CBLB, PCGF3, PHACTR2, DENND1A, RAB8B, ADCY7, ERVFRD-1, UBR4, CTNNB1, NCOA2, SIAH1, TMEM108, MAN1C1, SEMA3B, CA12, TNFRSF21, MTSS1, TOX4, ALOX5, PLEKHA7, SCIN, TNFRSF1B, CPPED1, SCCPDH, SNX13, RALGAPA2, ARHGEF28, SGPP2, MCTP2, MGST1, ARHGAP24, AHR, AATF, TFPI, ANKRD37, CSH2, TENM3, RAP1B, ZBTB11, ETS2, SCARB1, CLMN, ZMYND8, SLC45A4, PKIB, BRIX1, RELA, PACSIN2, LEP, FOSL2, MKLN1, PAIP2, CSNK1E, FOXP1, BTG3, EPB41L3, ZFAND5, HIVEP1, DHX36, GCM1, TWSG1, RBM47, FGD4, CFAP299, GSTA3, COL18A1, MSI2, ARID5B, YIPF4, SND1, MAFK, BCKDHB, GAREM1, CDYL, NMT2, SLC38A9, SLC26A7, CDYL2, MOCOS, SLC4A4, IGF1R, UBASH3B, GPR157, EIF2AK1, GPX3, PDE4D, TBC1D9, PAG1, DIP2B, NEBL, MITF, PNPLA8, BRD4, GPR87, VCF1, ADGRG6, ATG7, BCL9L, CDC42BPB, KYNU, SASH1, SP3, TOM1L2, PBX1, HSD3B1, AKAP9, CEMIP2, ASAP1, ATP10D, NEURL1, CSGALNACT1, ZFP36L1, STAT5B, CALM1, THSD4, NOX4, LHFPL2, JPT2, CATSPERB, AR, RBM39, FNDC3A, EEA1, ZIM2, ERBB3, MINK1, MYLK, HK1, STRA6, GNG7, INHBA, WASL, PCOLCE2, DNAJC3, DHRS9, RASSF8, NABP1, ACO2, ACSL3, ACTN4, GLI3, WAC, HK2, OXR1, CBR3, NLK, SLC16A3, STAT4, SRCIN1, OSBPL11, BIN3, PSME4, MB21D2, CEP85, SIL1, OSMR, ATN1, PTPRJ, GRHL3, NFU1, SH3BP5, ATP11A, KIF6, NRIP1, GPR78, ROCK2, FAM171B, ERVV-2, VPS13D, SNAP91, FNDC3B, RYBP, DGKZ, ARPC2, PGF, MPP7, SLC35B4, IL1RAP, ARID4B
Column: 41588_2023_1647_MOESM3_ESM.xlsx-Supplementary_Table_6b-Unnamed_4

Genes (1377): HPCAL1, ATP10D, DSN1, MAP7, YAP1, METTL22, ANGEL1, PODXL, SLC35B4, DSC3, GLIS2, FBXO16, SLC35F2, CASP7, ARFGAP1, ANKLE2, DNTTIP2, HEY1, TMEM168, RNF34, SLC38A9, MFSD2A, ITPRIP, MAP3K20, SMG6, EPM2A, OXR1, ETV6, SGMS2, HDAC2, CBR3, PRDX6, FOXP1, MRPL47, TRA2B, GPR149, GOLGA6L10, NEK7, PEBP4, TET2, ITGA3, XIAP, ZFP36L2, SYNRG, NUP54, STX11, HIKESHI, TRIM62, HIVEP1, ATOSA, LNPEP, ATP5PF, BDH1, PDGFRL, PADI2, PARD3, TSPAN13, RHOV, GRHL3, CXXC5, STAG1, SART1, SIL1, TTC7B, MAN1C1, PARP8, CDON, EPC2, ZNF777, DNAJC6, YIPF2, GPNMB, KAT6B, ANK2, THBD, FAH, WAC, RPS6KA5, GABBR2, UTP18, USP49, RRAGD, ERBB3, NDUFB4, ATP5F1A, RCSD1, CABLES1, DPP3, BCL6, SESN1, VEZT, EIF1AD, C4orf46, PCOLCE2, TASP1, FAM20B, CRKL, AK4, CAVIN1, TRIM25, GALNT10, RCC1, DGKH, DCBLD1, RASGRP1, MYO1D, NKAPL, LIFR, SPINT1, INPP5B, HK2, ADAMTS5, ERVV-2, APOC1, SUN1, ZNF488, ZC3H12A, AGPAT5, FRMD6, PITX2, CTDSP1, ZBTB38, ZNF157, SH3D19, ETFDH, SLC25A16, STYXL1, RNF7, FAM13A, NEK5, CSGALNACT1, TLE4, FGFR2, UBE2B, ZFP37, PKNOX1, FNBP1L, CSRNP1, CEP15, MXD1, SLC7A1, GPRC5C, CD2AP, DBI, KLF7, PISD, PAM, KDM3A, CLMN, SPAM1, NOX4, CPT2, ETS2, ASB7, CCP110, KCNA7, AGAP4, PRLR, CCSAP, TMPRSS3, NFE2L3, PHF14, NEIL1, ADNP2, VWA3B, ABCC1, AKIRIN1, TNK2, MLXIPL, XDH, DNAH14, HECW2, TP53INP2, SIK2, SLC60A2, RPTOR, GRHL1, RDH10, TTC17, MLPH, OTULIN, SETD5, SLC26A7, SLMAP, ENY2, IL1R1, TOX4, SLC25A30, ID2, NCCRP1, MGAT4A, THSD4, TRPV4, CALU, TTC27, SBF1, SZT2, DLGAP2, TIPE1, ARHGAP42, CBLB, FMNL1, S100A6, NBEAL2, GTF2F2, RELA, ATG14, PAPSS1, GSTA3, CMIP, ZNF707, IL22RA2, NPSR1, NABP1, FN3K, CDYL, YIPF4, ACTN4, KIAA0232, JHY, MYSM1, SLC7A5, ANKRD12, RGS10, PRIM2, ZNF343, MYO1B, C1QTNF6, FCGR2A, TMEM41B, DNAJC1, CRNKL1, USP46, RAP1GAP, CTNNB1, UBL3, CASTOR2, ATF3, SLC38A12, ZNF91, HSP90AB1, MTMR4, NCOA2, TCOF1, ANXA11, ZFP2, TRDN, ZNF644, GPR87, EVI5L, PORCN, CECR2, USP15, NUP107, LMO2, SLC6A17, IQGAP2, APOL4, STK10, HERC1, SLC16A3, MAST4, SYT8, MGST1, PEPD, SYMPK, POFUT4, NCMAP, GPAM, SLC1A3, FBXL5, MITF, RFC1, STAT4, ARMC2, JARID2, THG1L, LUC7L3, CDO1, ROBO1, IPO9, RDH13, ALPL, USP5, GLI3, KCTD6, MAOA, FURIN, FGF14, SFXN3, LRP8, GRAMD1A, HSPB1, TMEM191C, ATP11A, MEIS2, MRPL42, CLIC3, BTG2, MAP4K4, ZBTB44, SNF8, DIP2B, RSF1, WDR5, EIF3J, IGSF3, FGD4, ACAN, DENND5B, ZDHHC9, HSDL2, STYK1, C18orf54, HDAC1, NPC1, AKAP8L, TMEM263, TRIM16, RALGAPA2, RGS16, GFPT2, CDC42, BUB1B, FER1L5, DAB2, IFT172, ZCCHC2, ERBB2, RIPOR2, RMND5A, ARG2, LAMA3, RIT1, SEMA4B, TFPI, MINK1, PDCL, NCEH1, RALY, C2CD2, SLC2A12, CC2D2B, SEC22A, CNNM2, PRKCE, ST3GAL1, UBAC2, MISP3, KIF21A, RBM8A, EIF2A, MIER1, GALNT14, ABL1, REV1, BTG3, RPL27A, MTNR1B, MFAP2, CEBPA, AR, FRRS1L, PELI1, CRIP2, RNF114, CSNK1E, FAM168A, RGPD5, SLTM, PIGN, SLC44A1, PIP5KL1, CLSPN, SOCS2, ADGRE5, NPAS2, MND1, UNC13C, RAI14, CDK1, LY6D, CCRL2, MBNL2, CEMIP2, SNRNP48, KIF3A, PIK3AP1, LRIF1, SLC16A2, KCTD10, IFNGR1, LBH, PTPRJ, BRD4, PBX1, DNMT3B, CRTAP, LSMEM1, INAVA, TAF4, SLC16A1, FBXL13, CEP89, RALB, TRIO, EFCAB13, FAM171B, MPDZ, NECTIN4, PPP2R5C, MTSS1, KCNN4, ZNF292, PTPN9, ZNF432, TBC1D1, FOXN2, CBR1, MOSPD2, ACER3, CSF2RB, MRPL32, CPAP, TMEM218, FAM43A, TADA1, RPL37, NLRP10, ADAM12, PIP5K1B, MPP2, DNAJC7, MLH1, GSDME, CCNDBP1, SELENOI, NDRG2, SLC6A6, MINDY2, C1orf21, HEG1, ISG20, TMEM167A, FNDC3B, RTF2, IGF1R, TMEM108, PTPRQ, ABHD17C, TDO2, SCAPER, RER1, CORO6, SLCO2B1, RHEB, MBD2, ZFAND5, ZC2HC1C, ZFP1, UCK2, HNRNPF, ARID4B, CLIP2, ZNF582, TBC1D9, ANXA1, ANKRD33, SRCIN1, PPFIBP1, PPP1R14A, ARPC2, KRT19, NDRG1, HES1, BRIX1, HDAC5, INPP5D, IL1RAP, ADAMTS3, LLPH, SPDYA, SNRK, SNTB2, PRKAG2, ARMC5, GFPT1, SEC16A, SPTLC3, SMAD6, ARHGAP45, SNAP91, PDSS2, PINX1, PCGF3, TMEM62, ARL15, SGSM1, BASP1, BUD31, KRABD3, RASSF8, ZBTB21, IKZF2, CFAP144, SLC36A4, TOMM20, PTAFR, RELT, MFN2, HS3ST3A1, CPPED1, PI4K2A, RTF1, NOS3, ESRRA, COL26A1, SORBS2, TEAD1, IRS2, IP6K3, KDM7A, SLC22A11, IQSEC2, GPR157, PRDM2, ACOXL, MB21D2, FHDC1, SLAIN1, PNPLA8, HES2, NUCB2, MYO7B, LHFPL2, RPS9, SENP2, CHSY1, RPS12, MTHFD1, CLK1, CA12, SSH3, SEMA4D, ARLN, AGO2, HMGCR, PFKP, FAM124B, PEA15, ADGRF4, NR1D2, HMCES, FMO4, AKAP9, SCARB1, ATAD1, THUMPD1, HADH, PIM3, GALNT2, REXO2, DLX3, NFU1, FAM114A1, SULT1E1, KYNU, ERMARD, SLC41A2, HBP1, ARHGAP26, IER5, RNF24, CARD14, GADD45G, MAP3K8, EIF2AK1, ROR1, NLRC5, NDC1, F3, KMO, FBXO32, CPXM2, TCF7L1, GFOD2, IGFBP3, TOMM34, PGS1, GOLPH3, TOM1L2, MAPKAPK3, BCL2L1, NEB, USP4, DUSP5, CSNK2A2, BMPER, MTMR3, TNFRSF1B, MREG, ANKRD13A, RNF168, NDUFB9, ZNF83, BANP, PLEKHA6, PSMD7, MCM3, MYH9, PLPP3, CATSPERB, C1orf35, RHOD, WASL, ILDR2, TREM1, DNASE1, LPIN3, IRAK1BP1, CA13, PLEKHN1, DIO2, P3H2, PAG1, COX7A2L, RAB23, NUP58, MED25, FZR1, PACSIN2, TNFAIP3, GPATCH3, CNOT12, SAMD8, PDAP1, SNX13, STAMBP, PKIG, MYLIP, CTTNBP2, LARP4, BET1, NTN1, CCS, GNPTAB, MAEL, CLIC4, NCBP3, GNG7, IDNK, PLEKHG6, HIPK2, GRAMD1B, AATF, FANK1, WNT3, RASAL2, CDC42BPB, ADGRE3, DPEP2NB, ZNF697, MUTYH, OSBPL11, IKBKB, PDE4D, THADA, KCNC4, NDUFB2, ZBTB11, FBXO38, ORMDL1, TIMP3, SLC30A6, DPP4, GTF2E2, ACADS, GCM1, MROH6, SLC2A13, ELL2, CCT2, FKBP15, HHAT, CYBA, CFAP299, KIF26B, UTRN, NKAPD1, ERAP1, PGBD2, TXNRD1, NFYB, ZBTB43, SNX9, SLC25A28, IRS1, KIAA0513, TPST2, ACSL3, ME3, TBL1XR1, SIAH1, COL18A1, LOXL3, KLHL27, SUN2, ABCA12, CUX1, TMEM40, EIF5, HSD3B1, ATXN7, SIPA1L3, ADCY7, AHCYL2, JPT2, TSC22D2, BCKDHB, HMGB1, KAT8, TMCO4, ME2, COG3, ARHGEF10L, AMPD3, CAMK2A, ALDH1A2, ARK2N, SLC1A2, PTPN12, PDCD4, SLC75A1, IWS1, CFAP74, SLC15A1, PLEKHG3, SLC4A4, CAP1, PPP4R4, ZFYVE26, STAT6, KDM1A, PID1, BRAF, SH3BGRL3, SEMA3B, SPOCK1, CENPT, CCDC91, ADAMTSL1, PIGF, HK1, LZTS1, VPS4B, TJAP1, HOPX, CREBRF, KIF6, PLEKHF2, JAK1, ZNF630, JPH2, SCCPDH, MMD, BTBD19, MYLK, FAM234B, PLEKHH1, SUPT20H, PSMB4, SLK, MYADM, CEP135, DNAJC3, PPP1R14C, SLC38A6, PSAP, ADAT2, RPL36, EXPH5, MOCOS, WDR20, CNKSR3, SNAP29, NT5DC4, AP3S2, PREX1, RUBCN, PRKCH, RFC3, PRP4K, MPIG6B, DACT2, SMPDL3A, ENG, LAMC1, TMEM184C, UBR4, RFFL, ANKRD37, EXOC3L4, SCIN, PGF, SIAH2, SELL, MAP3K13, CSH2, CEBPB, IVNS1ABP, MYO18B, TTC12, MRC2, MRPS22, TRA2A, TECR, VASN, DMTF1, LPIN2, ZSCAN21, PHF21A, DNAJB6, ZNF33A, ADAM19, FYTTD1, KIF2A, SH3BP2, CDK19, INTS6, DDX3X, INHBA, ATF4, NECTIN3, SPDYE1, MYB, EXTL2, ACO2, CCNYL1, ZFP36L1, CLIC5, NOCT, AGR3, OTOGL, INPPL1, LAPTM4A, LEP, GDPD1, WBP2NL, TFAP2C, STN1, SYNPR, PKIB, CBLL1, DUSP4, TBX3, TRIM55, FNDC3A, B3GALNT2, TULP3, FOXO1, MRPS6, SLC26A6, DENND2D, DCTN3, ITPK1, SDCBP, FTO, ACTN1, MORN3, NEDD4L, SOS2, RENBP, MERTK, DGKZ, PHF11, IL2RB, CAPS, SASS6, MAPKBP1, RAB6B, TMT1A, CNN3, NLK, MSI2, PPP1R1C, SUN3, ABCA4, AGAP1, CSF1R, ADAM10, FBXO9, OLAH, EIF2B2, MOSPD1, ATP6V1H, RNF40, SOCS1, DHRS9, SLC23A2, STX5, CTCF, CCDC13, SLC28A1, INSIG1, ALG6, DEPP1, DHRSX, SP3, EXTL1, FLT1, RNF43, DYRK2, NUDT6, JUN, COL27A1, RAB3B, FRMD4B, FBXL17, SULT2B1, ENDOD1, BIN3, TUBE1, HS3ST3B1, PPP1R14B, PLEKHA7, CCAR2, BZW1, DIO1, SLCO4A1, FAM120AOS, SREBF2, PXYLP1, TRIM14, CREM, ENPP5, GPR156, ASB2, CPVL, LIMCH1, SYDE1, ZNF703, RYBP, HS1BP3, GLCCI1, TIMP2, TMEM229B, EEA1, TLE2, CEP85, SLC13A4, ZMYND8, ISM1, SKP2, NRIP1, UPP1, HPSE, GET4, HTRA1, NUDC, CPM, MICALL2, C9orf72, ADORA1, FAM194C, FOSL2, EWSR1, RPRD2, GPR107, ASAP1, TDP2, EPN2, TNFRSF21, GALNT18, FAM167A, ZDHHC5, NUDT4, SDC1, PGRMC2, ARHGAP5, ARL1, PADI1, IRF2BP2, ENPP3, MS4A15, FDX1, COTL1, NPR1, AFF1, SPRY4, CERS3, GRIP2, FZD5, NMT2, ZKSCAN1, SATB2, NPL, STAT5B, CRLS1, TNRC6B, PSMA5, TNFAIP2, ARHGEF28, CEBPG, GPC4, LPAR3, ITGA6, DSCAM, TTC39A, TNS4, CNGA1, RCL1, PHYHIPL, CCDC88B, KCNK13, FLNC, MGAT5, CHPF, AKAP12, VPS13D, ZNF813, ANO7, SLC2A5, ELMO1, CCDC107, IPO8, PALM3, HPRT1, GRK5, MAP1LC3B, GLUL, TRAK1, EIF4E3, CD53, DPYD, VCF1, HSD17B14, ABCC2, NKTR, DYNLT3, PCIF1, MAML3, OSER1, AGK, IRF2, GAREM1, ATN1, NACC2, MAPK10, CACNB4, IST1, AHR, NDUFA5, NCS1, ABTB3, SNX10, LMAN1, TENM3, TENT5A, SEC24B, SASH1, AGTPBP1, ARAP2, RAP1B, SOX4, TMEM144, NEBL, VGLL3, AKAP6, TSPYL1, TMEM150C, SH3BP4, COX15, ZNF317, CDYL2, GPX3, PLXDC2, HEBP2, RAB11FIP5, MTCH1, ETV4, WDR13, SLC30A1, ERRFI1, JRK, ICA1, SLC7A2, EIF3H, LZIC, GNA13, ARHGEF37, CEP85L, PRSS8, NEK11, UBASH3B, ZNF410, EEIG1, STAT5A, POU2F2, SIRT6, ETFA, MLLT3, SLC16A12, FCGR3B, TRIM9, TANGO2, CREB3L1, C14orf119, RASGRP2, DTNB, SND1, ECD, ADGRL3, PSME4, SLC27A6, LRRC8A, GDE1, NT5E, NT5DC3, STRA6, GPR78, DAGLB, COL28A1, PCP4, ALOX5, EPB41L3, SKI, WFS1, NAF1, KANK1, CIC, CLMB, GULP1, MPP7, ADM, INSR, SH2D5, ANO10, LPL, PAIP2, MCTP2, IER5L, FAM91A1, UBAP2, MPV17, ARHGEF12, SRRT, DERA, MCCC1, AMOTL2, RARS2, MKLN1, IFT54, PDE6D, RSPH3, CTNS, KLC1, CLIP4, LAD1, SETMAR, SH3BP5, BMP1, CAP2, RBM20, FBLIM1, PAEP, RBM39, TSPAN15, P2RX4, ITGA5, GLIS3, DNAJA4, PLB1, RAB17, PHTF1, RBM47, YPEL4, LCP1, PIP5K1A, RMP64, TMEM273, QSOX1, ADGRG6, CMTM6, ALDH3B2, LRP6, MACF1, HSPBAP1, SLC22A15, PLEC, NUCLEOLIN, RASGRF1, DISP1, CCNB2, AP2M1, PHLDB2, RUNDC3B, CTNNA1, LRTM1, LCMT1, METTL9, PAPPA, KLRG2, SH3PXD2A, ERGIC2, ERVFRD-1, DGKI, BCAR3, ERC1, PSG9, EHF, OSMR, CALM1, UNC13D, RBMS1, PLXNA2, CD24, ARHGAP17, LHFPL6, BCOR, DHX36, MYO1E, SLC45A4, EAF2, TWSG1, GPAT3, TLL2, FBRS, FARSB, PCP4L1, GOLGA1, ZNF746, BACH1, POR, PRKAR2A, OAF, RAB7A, ANXA6, PEAK1, GRK3, MAFK, GGCT, M1AP, RARB, UBN2, FAM120B, JCAD, TP53I11, ITPKB, POMZP3, EBI3, CAPN8, SPRY2, PITRM1, ANXA4, OBSCN, PGCKA1, ARHGAP24, UBA5, KIAA0319, PTBP2, KLHL29, KCNK3, ASIC2, CDC42EP3, SUCO, RAB8B, PTPRM, CFAP298, ANKS1A, PSCA, FAM47E, NSG2, MDM4, DPH6, KLHL5, AP3M1, ATP6V1C2, FERMT2, SMAD3, TPBG, CWF19L1, INTS7, SGK1, ROCK2, DENND1A, CLTC, MYL1, METRNL, CELA2B, NEURL1, UBE2A, TSC1, ATG7, NTRK3, VCL, MXI1, RANGRF, SYK, DUOXA1, FAM135A, C2orf72, YPEL2, WDR86, UNC50, CCDC80, VGLL4, PPP1R12B, ARID5B, KRT10, ARMC7, BCAP29, STRN3, DYRK1A, SLC25A25, SNX8, CDH1, GYPA, SMAD1, GFM2, ZNF169, ARPC1B, EPSTI1, ID3, RAD17, MYBPC3, ZIM2, EPHB2, CKAP2L, NHSL3, BAG5, CD163L1, PHACTR2, NCF4, RASA2, EGLN3, ZNF652, SLC6A4, METTL6, SH3YL1, TFAP2A, KCTD20, BLOC1S2, HMGB2, HSD11B2, SLC25A34, TRPV6, LRRC37A2, FAR2, RNF185, SLCO4C1, BHLHE41, PLA2G2F, EZH2, RANBP2, CASTOR1, S1PR3, INO80, SGPP2, KLF11, SEM1, IGF2BP2, CAB39, FOXN3, FN1, GDF15, BCL2L13, DENND4A, STX3, BRD2, ANKRD10, SECISBP2L, ZNF217, DAAM1, TBX20, FBLN1, ASXL2, BCL9L
Column: 41588_2023_1647_MOESM3_ESM.xlsx-Supplementary_Table_6b-Unnamed_6; 41588_2023_1647_MOESM3_ESM.xlsx-Supplementary_Table_6b-Unnamed_8

Genes (284): NLRC5, SLC4A4, COL6A6, CASZ1, PARP14, SERTAD3, ADAM15, STAU2, SLC25A18, SORCS1, GIT1, KDM6A, GUK1, RYR3, SGCZ, AKAP11, OR8G1, DOCK11, LAMTOR4, GATAD1, TIMM13, FMN1, MUC4, SLC35D1, NR3C2, EIF1AY, FAM3A, GPR20, SLC25A29, SLC25A30, BBS9, SLC16A3, NPIPB11, C1QTNF7, PRICKLE2, COL6A3, MCRIP1, RBM20, FADS3, RSRP1, LAMB4, FASTK, GRK5, CGB2, DIP2C, CLIC3, KAT8, SMG5, ARHGAP35, WDR74, CLDN15, TMEM54, HR, AKAP19, GAPDH, ALPL, MAZ, GBA1, ARL6IP4, COMTD1, SAXO1, KDM5C, NOPCHAP1, PDZRN4, SRCIN1, NLGN4Y, FAM114A2, MEPE, GSTP1, CYFIP2, ANKUB1, MEX3D, SH3PXD2A, HGF, NR2F1, EHD3, ME3, NR1D2, MAP3K7CL, STK24, ZMYM5, ERVV-2, ANGPTL4, PCDH11Y, UTY, RPS4Y1, PWWP2B, ST18, LIMD1, ZFX, SLC6A15, SOWAHC, RHOU, PPP4C, MMP15, GPC1, PABPC1, CDC42EP1, UCN, LY96, DDX3X, EPHA1, NBEA, MMP11, TBC1D3B, HSD17B14, SYNPO2L, ANO5, OR10D3, SHROOM4, MICAL3, GSTT2B, DTX2, NPIPB13, PCDH15, BBLN, PKP3, SNRPD3, DDA1, SCAND3, OBSCN, NOS1AP, ALKBH3, NDUFB7, UBE2M, ITGA5, HEXB, PTDSS2, FSCN1, MGAT3, DRICH1, TMEM65, C11orf68, SAP25, ATF4, FAM149A, SLC44A2, PFDN5, GALNTL6, RAB1B, DDX3Y, OPCML, HYCC1, PLAU, UQCRC1, CPQ, COTL1, ARHGEF5, VAMP7, MAPK10, CAPS2, MSRA, JMJD4, FGF12, SOHLH2, ARHGAP45, MGME1, NDUFB10, EIF1AX, SLC30A10, TXN2, CBLB, TBC1D30, NTNG1, ZNF618, EFR3B, OPTC, SPAG1, DNAJC4, PDK3, EVC2, SNRPA, BCAT2, MPIG6B, PPP4R4, KDM5D, EVC, LUZP2, ZC3H11B, MMP12, HSPB1, ERVFRD-1, ARHGEF28, NOX4, ZMYM2, CADM2, TNFRSF10D, KCTD17, HORMAD1, CCT6B, L3MBTL4, PAQR3, TNR, PCGF2, FIS1, ATP8A2, ACSS2, RPS11, DNM3, USP9Y, IGFBP5, SHC2, TBL1Y, LEP, PWP2, ARMCX4, PDE3B, ADAMTS19, MCTP2, NCSTN, SF3B5, HSD17B1, TXNRD1, LENG8, PIEZO1, COL27A1, JUND, NID1, PPP1R35, DPP10, ARK2C, EFCAB3, SOX6, TMEM232, PEX6, PRMT1, HACD2, EML5, DDAH2, KHSRP, CLDN4, PEA15, DYNLRB1, MYH10, RGS6, CPLX1, FRRS1, RPS19, PRSS8, PLEKHG1, PDK4, KIT, PPME1, EHD4, MRPL55, DEPTOR, EFHD1, TINCR, BET1L, GDPD3, ICA1L, OR8G5, MYO7B, SPEF2, POU6F1, LEKR1, CD320, AKAP6, PSMG3, DCC, GSTA3, PAQR7, BAIAP2L1, SIRT6, PTPRD, TULP4, PPP1R14B, CROCC, CHPF, CEP85L, RIC3, HBG1, VDR, EGLN3, TMC1, PHYKPL, TMEM132A, ARL17A, SLC10A1, SMC1A, ZFY, PLS3, CAMTA1, EFNB1
Column: 41588_2023_1647_MOESM3_ESM.xlsx-Supplementary_Table_9a-Supplementary_Table_9a_identification_of_sex-biased_DEGs_for_entire_placenta_tissue

Genes (414): HTRA1, SYN3, SLC43A2, MSI2, CASTOR2, SLC45A4, BCL6, RPS6KA5, RESF1, KRABD1, MKLN1, PSG7, GPC1, COL4A2, DOP1B, OTOGL, SLC35A3, LTBP3, LIMD1, GADD45G, DOP1A, RDH13, LINGO1, MINDY3, TLE2, CHD2, RGL2, CLIC3, SFMBT1, WWTR1, MTAP, ERBB2, ZFP91, P2RY6, TENM3, PLEKHA1, CLIP4, TNKS2, TCAF2, SLC25A35, MAFK, PRRG1, KRT19, PSG4, GBE1, CRYZL1, EPS8L2, SEPTIN6, FGF12, PDXK, MED15, FMN1, ENG, DDX3Y, CCDC169, ALOX5, WWOX, PPP2CA, POR, ADGRG6, MROH1, NRIP1, DLC1, BMP1, SLC41A2, PAPPA, FGD4, KYNU, FBN2, PAPPA2, ALDH1A2, COASY, CLDN10, RAD50, SEMA4B, TJP2, MFSD12, TIA1, DAB2IP, THSD7A, RBMS1, SVEP1, RBMS3, MTMR4, MFSD2A, FRRS1, MRTFB, XYLT1, RNF103-CHMP3, EGLN3, TPTE, CCSAP, RGPD1, TMEM40, NBPF19, TRPV6, SEMA3B, AGAP1, GREM2, ELL, TLE5, MLLT1, ST7, CORO6, RAB4B, FBLN1, ERBIN, CORO2A, FHIP2B, AGPAT5, SEPTIN11, CD163L1, SREBF1, MRPS28, FOS, INTS11, ARHGAP8, CCNH, PLIN2, MYOF, EPS8L1, STRA6, ILRUN, IER2, SLC60A2, CSNK1G1, SARNP, TARDBP, MAP3K4, SLC2A11, HSD17B1, GLCCI1, HS6ST2, ARL15, UCK2, SLC38A9, RNF103, NCOR2, DEPDC5, SACK1D, LENG8, RASSF8, RABL6, SEPTIN10, PGF, SLC49A4, GGA1, ITGA5, OPHN1, SERPINE1, PEG10, SYDE1, PLEC, CSF1R, SQSTM1, RAB40C, PDCD4, DIP2C, UTY, GH2, ESAM, ANKRD9, GASK1A, LUC7L2, SCIN, BACH1, FNDC3B, UVSSA, TUG1, MGAT5, COTL1, SMAD4, TASOR2, SNRNP70, SCAP, SPACA6, GRK5, TCF25, FNIP1, PPP1R13L, TPPP3, ITPRIPL2, POLR2J3, INSR, KDM4B, SLC7A5, CYP19A1, RBMS2, PSG9, PIP5K1A, HPGD, EHBP1L1, LIFR, CERT1, ZFY, CSHL1, TACC2, GSE1, PSG5, SHANK2, BAZ2B, NMT1, NRCAM, FLNB, MEAK7, SPIRE2, LSS, CSH2, RMND5B, NPHP3, NAALADL2, FLT4, HOPX, INO80C, PRKCZ, SHB, CTDSP1, RECQL5, FAM184A, ZNF655, HSPB1, PSG11, MBD6, NGLY1, RABGEF1, SCARB1, DSP, TASOR, PLEKHG1, ZFAT, CSGALNACT1, IL1RAP, ARFGAP1, SPECC1L, HOOK2, FOSB, GPNMB, MTHFS, FRMD4A, ATF4, RASGRP1, CARD18, CDKAL1, CPXM2, NABP1, SMOC2, ADGRL3, ERP44, HILPDA, EGFR, CAST, UBE2V1, LVRN, SLC26A7, CLMB, CECR2, PIK3C2B, TTC28, SLC6A8, DDX5, PCDH11X, FANCA, CGB2, PDPK1, HMG20B, ST3GAL3, RPS4Y1, CLDN4, TULP4, PSG6, UBASH3B, UBE2E2, ZFX, SIGLEC6, AOPEP, TFPI2, SEPTIN7, CSH1, CHMP3, EHD3, TSC22D1, IDH2, HIVEP3, EFHD1, ITGB3, PTPRD, ANKHD1, PTPRG, GDPD5, AP3S2, HPCAL1, TCF7L2, DAB2, RAPGEF6, MMP11, NPIPB4, CRH, PDE10A, CD59, COL19A1, SLC5A6, TMEM229B, SH3BP2, DCAF8, DLGAP2, GDF15, MTSS1, GRIP1, MICAL3, TIMP3, NLGN1, PFKFB4, GPR78, MRTFA, NID1, ITPRID2, GP6, ZNF544, NSF, PPME1, STK24, POGLUT3, SAT1, RBM27, ATP2B4, SLC39A8, ATF7, GNG7, KLRD1, RAD51B, SPATA13, FSTL3, PDE4D, SPTLC3, AP2A2, JUND, QSOX1, ZNF506, RAB31, WASHC1, SLC44A2, PITPNA, TRMT9B, AHR, PDE4DIP, PLCL2, STEAP4, PLEKHA6, SEPTIN2, FRZB, ACADVL, SYNJ2, RELCH, KANK1, CRIM1, HDAC5, BLTP2, WDR13, PCDH11Y, ARHGEF28, ACAP3, ZCCHC7, UTRN, USP9Y, RPS6KA6, GULP1, MYH9, ZNF761, SH3GLB2, AP3S1, STX16, RSRP1, ARHGAP42, ERV3-1, RIN2, TMEM14B, ARID3A, SLC4A4, MYO9A, ZNF611, CCSER1, LAMA2, SH3PXD2A, PPP3R1, CBLB, KDM6A, SLC27A6, EYA2, UGP2, SERPINB9, ADAMTSL4, DGKZ, ARHGAP45, INHBA, ZC2HC1A, MBD3, DOT1L, CSF3R, PALM2AKAP2, COL4A1, CTNND1, KRT23, TUFT1, NIBAN2, SEMA6A, ATXN7, GPT2, CYP11A1, PAQR7, ASB3, TMBIM4, CRPPA, FIP1L1, UBE2W
Column: 41588_2023_1647_MOESM3_ESM.xlsx-Supplementary_Table_9b-Unnamed_5

Genes (62): STAT5A, TGFB1, TEAD3, MITF, TP53, LIMD1, ADAMTSL1, SH3TC2, PAPPA, TEAD4, LAMA3, ERVFRD-1, FNDC3A, ANXA1, LVRN, PSG8, OVOL1, ENG, PLCL2, GATA3, LEP, BRCA1, FOSB, STAT5B, FOS, BACE2, MYCN, TFAP2C, CEBPB, JAK2, KRT7, PPARG, JUND, ARHGAP26, TOP2A, BCAM, FOSL2, CGA, GCM1, POU2F3, AHR, FLT1, HDAC2, PSG2, PFKP, EGFR, DNMT1, PRKCE, GHR, JUNB, ADAMTS6, PSG5, ITGA6, PPARD, FSTL3, ESRRG, ANGPTL4, SH3BP5, INHA, PAG1, CDH1, TFAP2A
Column: 41588_2023_1647_MOESM5_ESM.xlsx-in_vivo_vs_in_vitro_comparison-Gene

Paper: PMC10864176 (part 2 of 2)
